Gene lists read by software from the paper's tables and supplementary files (Rummagene). Names were converted to human gene symbols, whatever the organism studied; row order is not kept.

Genes (6): B2M PPIA RPLP0 HPRT1 FUCA1 GAPDH
Column: ijms-14-16986.nxml--Gen
Caption: primer melting temperature. The sequences of all the primer pairs used are summarized in **Table 6**  Primer sequences for the candidate reference genes and the target gene FUCA1B2MGAPDHHPRT1PPIARPLP0FUCA1

Genes (6): RPLP0 B2M GAPDH PPIA GEN1 HPRT1
Column: ijms-14-16986.nxml--GeNorm; ijms-14-16986.nxml--NormFinder

Paper: PMC3759947
